Paper: PMC12778179
Source: Rummagene, which extracts columns of genes from supplementary tables. Genes are given as human symbols even where the study used another organism, and not in the table's order.

Column: medi-105-e46880.nxml-Table_2-Targets
Genes (13): GSTP1, AR, HSP90AA1, RXRA, CCND1, CYP3A4, NCOA1, CYP2B6, ESR1, PGR, AKT1, BCL2, CYP1A1

Column: medi-105-e46880-s001.pdf-0-PTGS1_SCN5A_PTGS2_RXRA_GABRA1_HSP90AA1_CHRM3_CHRM1_OPRD1_ADRA1B_ADRA1D_OPRM1_DRD1_KCNH2_CHRM5_HTR3A_F7_KDR_CHRM4_ADRB2; medi-105-e46880-s001.pdf-1-Target_genes
Genes (19): CHRM5, HSP90AA1, ADRB2, CHRM1, DRD1, KDR, ADRA1D, CHRM3, HTR3A, OPRD1, RXRA, PTGS2, GABRA1, F7, SCN5A, ADRA1B, CHRM4, OPRM1, KCNH2

Column: medi-105-e46880-s001.pdf-1-Target_genes_1
Genes (20): ACOX1, CAMTA2, PDE10A, ACLY, CCND1, FASN, NOS3, NOX1, ACADM, NOX3, ACACA, IL10, UGT1A1, ECE1, CYP2B6, SREBF1, SLC6A4, NCOA1, G6PD, PTGS1

Column: medi-105-e46880-s001.pdf-1-Unnamed_0; medi-105-e46880-s001.pdf-3-EHHADH_AUH_HADHB_CA2_NCOA2_NOS2_ESR1_ACHE_ESR2_DPP4_CDK2_PRSS1_CCNA2_AR_PPARG_PGR_SLC6A2_CHRM2_RELA_IKBKB
Genes (19): CDK2, CHRM2, DPP4, ESR2, NOS2, PRSS1, ACHE, IKBKB, RELA, PGR, AUH, CCNA2, SLC6A2, ESR1, AR, PPARG, CA2, NCOA2, HADHB

Column: medi-105-e46880-s001.pdf-1-Unnamed_1
Genes (20): CYP3A4, CDK1, CASP3, ICAM1, BAX, MAPK8, AHSA1, HMOX1, ALOX5, CYP1A1, BCL2, NR1I2, MMP1, TNF, CACNA1S, VCAM1, CYP1A2, STAT1, SELE, CYP1B1

Column: medi-105-e46880-s001.pdf-1-Unnamed_2; medi-105-e46880-s001.pdf-5-HAS2_GSTP1_AHR_PSMD3_SLC2A4_NR1I3_INSR_DIO1_PPP3CA_GSTM1_GSTM2_AKR1C3_SLPI
Genes (12): SLC2A4, PPP3CA, DIO1, SLPI, GSTP1, NR1I3, PSMD3, INSR, AKR1C3, GSTM1, GSTM2, AHR

Column: medi-105-e46880-s001.pdf-2-CACNA1S_NCOA1_PDE10A_CAMTA2_SLC6A4_CCND1_IL10_FASN_ACACA_G6PD_NOS3_ECE1_ACADM_CYP2B6_UGT1A1_SREBF1_NOX3_NOX1_ACOX1_ACLY
Genes (19): SREBF1, NOX1, ECE1, CCND1, NOX3, ACOX1, NCOA1, ACLY, G6PD, UGT1A1, CAMTA2, NOS3, ACACA, CYP2B6, IL10, ACADM, SLC6A4, PDE10A, FASN

Column: medi-105-e46880-s001.pdf-4-AKT1_BCL2_BAX_TNF_AHSA1_CASP3_MAPK8_MMP1_STAT1_CDK1_HMOX1_CYP3A4_CYP1A2_CYP1A1_ICAM1_SELE_VCAM1_NR1I2_CYP1B1_ALOX5
Genes (19): HMOX1, CYP1A1, STAT1, MMP1, NR1I2, CYP3A4, VCAM1, CYP1A2, CYP1B1, TNF, SELE, BCL2, MAPK8, CDK1, ICAM1, ALOX5, BAX, CASP3, AHSA1
